Paper: PMC12031525
Gene lists read by software from the paper's tables and supplementary files (Rummagene). Names were converted to human gene symbols, whatever the organism studied; row order is not kept.

Column: sensors-25-02438.nxml-Table_1-No
Genes (6): F7, F3, F5, F8, F2, ATP5PF
